Paper: PMC11979606
Source: Rummagene, which extracts columns of genes from supplementary tables. Genes are given as human symbols even where the study used another organism, and not in the table's order.

Column: jitc-13-4-s001.docx-0-Symbol
Genes (15): MEN1 FUBP1 SDHA DPYD ADAMTSL1 AKT1 FLT1 WT1 CIC NFKBIA ADAMTS13 CDKN1B JAK3 NRAS SMO

Column: jitc-13-4-s001.docx-1-Symbol
Genes (17): ATRX MSH2 MEN1 DPYD CDKN2C FUBP1 ERBB4 ALK MYCL NRAS KMT2D IGF1R ADAMTS15 ADAMTS13 WT1 FGFR3 AR
